Paper: PMC10942785
Gene lists read by software from the paper's tables and supplementary files (Rummagene). Names were converted to human gene symbols, whatever the organism studied; row order is not kept.

Column: elife-92200-data1.xlsx-Human_Androgen_Terms-gene
Genes (70): AKR1C4, AKR1D1, AR, ARID1A, BUD31, CHST10, CST11, CYP17A1, CYP19A1, CYP3A4, DAB2, DAXX, DDX17, DDX5, DHRS9, EP300, FOXH1, FOXP1, HDAC1, HDAC6, HEYL, HSD17B10, HSD17B11, HSD17B2, HSD17B3, HSD17B4, HSD17B6, HSD17B7, HSD3B1, HSD3B2, KDM1A, KDM3A, KDM4C, KDM5D, MAPK1, MED1, NCOR1, NCOR2, NKX3-1, NODAL, PARK7, PHB1, PIAS2, PKN1, PLPP1, PMEPA1, PRMT2, RHOXF1, RNF14, RNF6, SAFB2, SCGB2A1, SCGB2A2, SFRP1, SHH, SIRT1, SMARCA4, SPP1, SRD5A1, SRD5A2, SRD5A3, TAF1, TCF21, TMF1, TRIM68, UGT2B7, WNT4, ZBTB7A, ZDHHC7, ZMIZ1

Column: elife-92200-data1.xlsx-Human_Estrogen_Terms-gene
Genes (103): AKR1B15, AR, ARID1A, ARID5A, ASH2L, BCAS3, BRCA1, CARM1, CAV1, CD24, CHST10, CITED1, CITED2, CITED4, CNOT1, CNOT2, CNOT9, CRHBP, CYP19A1, CYP1A1, CYP1A2, CYP1B1, CYP27B1, CYP2C8, CYP2C9, CYP2D6, CYP3A4, CYP3A5, CYP3A7, DDRGK1, DDX17, DDX5, DDX54, DEFA1B, DEFA3, DNAAF4, EGLN2, EP300, ESR1, ESR2, FOXA1, FOXH1, GATA3, GHRHR, GHRL, GSTM3, HSD17B1, HSD17B10, HSD17B11, HSD17B2, HSD17B4, HSD17B7, HSD17B8, HSD3B1, ISL1, KANK2, KMT2D, KRT19, LATS1, NCOA4, OCSTAMP, PADI2, PAGR1, PAK1, PELP1, POU4F2, PPARGC1B, RARA, RBBP5, RBFOX2, SAFB, SERPINB9, SFR1, SFRP1, SLC34A2, SRA1, SRARP, STRN3, SULT1A1, SULT1E1, TADA3, TRIM24, TRIM25, UBA5, UFL1, UFM1, UFSP2, UGT1A1, UGT1A3, UGT1A7, UGT2A3, UGT2B10, UGT2B11, UGT2B15, UGT2B17, UGT2B28, UGT2B4, UGT2B7, VPS11, VPS18, WBP2, YAP1, ZNF366

Column: elife-92200-data1.xlsx-Human_Progesterone_Terms-gene
Genes (34): ABHD2, ACOD1, ADM, AKR1C1, AKR1C2, AKR1C3, AKR1C4, CAV1, CSN1S1, CYP17A1, CYP46A1, DGKQ, DHRS9, EGR1, FSHB, GDF9, INHBA, LHB, MAPK1, NEDD4, NR1H3, PGR, PHB1, SRC, TGFB1, TGFB2, TGFB3, THBS1, TRERF1, UBE3A, UBR5, WBP2, YAP1, ZDHHC7

Column: elife-92200-data2.xlsx-X-Chromosome_genes-Human
Genes (92): APLN, AR, ARHGEF6, ARX, ATP11C, ATRX, CDKL5, CITED1, CLCN5, COL4A5, COX7B, CSTF2, DACH2, DDX3X, DYNLT3, EIF1AY, ELK1, ENOX2, FAM120C, FAM50A, FGF13, FRMPD4, GABRA3, GDPD2, GLRA2, GPC4, GPM6B, GPR173, GPRASP1, GRIA3, HDAC6, HNRNPH2, HS6ST2, HTR2C, IDS, IL13RA1, IL1RAPL2, IRAK1, ITM2A, L1CAM, LONRF3, MAGED2, MAOA, MAOB, MAP7D2, MECP2, MMGT1, MSN, NSDHL, OGT, PAK3, PCDH11X, PCYT1B, PDK3, PGRMC1, PHF6, PIR, PLP1, PLS3, PLXNA3, PLXNB3, PNCK, POLA1, PRDX4, PTCHD1, PWWP3B, REPS2, RNF128, RPS6KA3, SH3KBP1, SLC10A3, SLC16A2, SLC25A5, SLC9A6, SLC9A7, SLITRK4, STARD8, SYAP1, SYN1, SYTL4, SYTL5, TMEM47, TRO, TRPC5, TSC22D3, TSPAN6, TSPYL2, USP11, XK, ZCCHC12, ZDHHC9, ZNF280C

Column: elife-92200-data2.xlsx-Sex_Hormone_genes_GO-Human
Genes (34): ADM, AKR1C3, AR, ARID5A, CHST10, CITED1, CRHBP, CYP46A1, DDX5, EGR1, ESR1, FOXA1, INHBA, ISL1, KANK2, NCOR1, NR1H3, PAK1, PIAS2, PRMT2, SFRP1, SHH, SPP1, TGFB1, TGFB2, TGFB3, TRERF1, TRIM25, UBE3A, UFM1, VPS18, WNT4, ZDHHC7, ZMIZ1

Column: elife-92200-data2.xlsx-Androgen_related_genes_from_GO-Human
Genes (12): AR, CHST10, DDX5, NCOR1, PIAS2, PRMT2, SFRP1, SHH, SPP1, WNT4, ZDHHC7, ZMIZ1

Column: elife-92200-data2.xlsx-Estrogen_Progesterone_genes_GO-Human
Genes (26): AKR1C3, AR, ARID5A, CHST10, CITED1, CRHBP, CYP46A1, DDX5, EGR1, ESR1, FOXA1, INHBA, ISL1, KANK2, NR1H3, PAK1, SFRP1, TGFB1, TGFB2, TGFB3, TRERF1, TRIM25, UBE3A, UFM1, VPS18, ZDHHC7
